Gene lists read by software from the paper's tables and supplementary files (Rummagene). Names were converted to human gene symbols, whatever the organism studied; row order is not kept.

Genes (631): ACADVL, RGPD6, ZDHHC20, CACNB4, TPM3, DGAT2, GRIK1, ARHGAP44, RRP9, TAFAZZIN, MTA3, IL40, CCNP, PCDHGA12, WDPCP, NKPD1, SRPK3, PRKAG2, VEGFB, MYL1, CPSF4L, FDPS, MTRF1L, MTX3, ZNF439, IL5RA, DLG3, TRIM7, CCDC125, ASMT, SLC30A3, LAMTOR5, CUTA, ODF2L, KMT5A, CCDC196, CTBP2, CHFR, CYTH1, CCHCR1, IL33R, ARMC9, RBM46, ADRA1A, ANKRD30BL, ZNF138, MAGT1, KIRREL3, MCUB, CFAP95, VPS50, EPS15L1, LRRFIP2, CRTAC1, IL22RA2, MSANTD2, MOCS1, PDE4D, CLEC16A, DPYSL3, TULP1, SPATC1L, SLC28A3, TLE4, ATPAF1, COA6, CALML6, PDE8B, SPRTN, TRIP10, KIF23, RDM1, MPP3, SERF1B, DGUOK, CTNNB1, PIBF1, SUSD4, CASP1, SYNGR1, CD209, TAFA5, PLA2G2F, ZAP70, RASSF5, RPS6KA5, GOLT1A, TTLL10, AOPEP, MIPEP, ATP5MF, ADAM15, SMIM22, SIRT2, UQCRH, ZNF546, MUTYH, ACADM, PTPRR, TPI1, WDR26, SIGLEC5, PSMD1, HNF4G, ILF3, RPGRIP1, NKAIN3, NUP54, MYLK, DUT, ADAM28, CCDC192, MID2, CFAP44, LYPD6B, BICDL1, LDLRAP1, TFAP2D, FTCDNL1, CYP27C1, TLE1, ADAM22, CFLAR, KAT5, LDAF1, PBX1, COPZ1, ROPN1, SLX9, PCDHGA7, KIR2DL4, ANKRD40CL, ECT2, TTLL3, TMEM95, RFPL3, TRIM16, ASIC2, ZNF124, TRPC6, RGS20, PIK3R3, ARHGEF9, CLCN5, CATSPER2, ZNG1A, QKI, SLC25A38, PGF, ATP6V1C2, ASPH, IGLL5, LIPE, PGBDF, STMN4, MYL10, DNM3, DPYSL2, PTPN20, CASP5, GSG1, WDR31, ANO2, PRSS3, RANBP1, CDK14, PNKD, TNFAIP8, DTNA, MYLK3, CRACR2A, RRP1, TP63, ZNF32, PCDHA13, PPARD, KRABD5, CKAP4, RNASEH1, TOM1L1, DAOA, VIT, RBPMS, ZNF480, TRPC3, ANKAR, SCNN1D, TP53, ACYP2, DRD2, MPP1, BST1, PRKACB, GYG2, ATAT1, PCDHGA10, TK2, MLF1, SLC16A5, BMP1, NGEF, CPSF4, VSIG2, NMBR, DEFB110, SEH1L, DCP2, RPS6KB1, PCDHGB1, NLRP8, FNBP1, CIBAR2, CNR1, NIPAL3, BTBD16, RIPPLY2, SCHIP1, ZNF585A, TEX51, CRYGN, ST6GALNAC6, PCDHGB2, PIAS2, ANKMY2, SPATA20, PRR5L, ACTN1, MMP26, TM2D3, SEPTIN9, PLCXD2, GPSM1, MAP3K20, IQCF2, C1QTNF3, MATCAP2, ALDOA, DYRK4, KLHL33, CLEC4M, BIRC2, KCNIP4, KCTD17, GP6, LRRD1, KLHL5, TXNRD1, PITPNC1, SSX2IP, CCL5, ELF5, CAV1, DNAJC12, RFESD, CDH8, TRPC4, GLRA1, POTEC, EIF4E2, RAET1E, TPCN1, LRRC74B, TRIM55, ARHGEF7, PROK2, CACNB1, TSSK4, FLT1, MBNL2, ACTR3C, DPY19L1, NECTIN4, GRB10, PABPN1, ATP5F1A, CAMK2D, TMPRSS7, CARD8, RFX3, IL36B, CDH6, MAG, SPECC1, KRT23, CAPS2, CLK4, PCDHA1, SDCBP2, NR5A2, ABAT, TEX26, CFAP43, SH3BP5L, PAM, PLEKHA1, DDX3X, CDH26, AQP7, GABRG3, LZIC, CCDC50, IZUMO4, ANKRD33, LRP8, GLT1D1, ZNF34, TMEM196, LUC7L, MCTP1, TBC1D2, TMEM126B, RIBC1, TIMCC, DERL3, SYN2, ABHD12, IL32, PCDHGA9, SYNCRIP, TENT2, MTERF4, TMPRSS5, IMP4, KYAT3, NFU1, DIXDC1, CIMIP2C, LTAP1, NCR3, PXT1, TSPAN32, NRP1, COLEC12, FNBP1L, TEDC1, NPM1, DCC, TNNT1, KCNIP2, DDX31, PCDHGA3, IRAK2, PCDHA7, DPP6, ARHGAP9, CCDC30, FCRL6, PARP15, BTBD6, OPRK1, SMARCD2, DHRS12, NOTCH2NLC, YIPF3, TTC24, CORIN, SRGAP2, LRRC49, CAMK2G, L3MBTL2, FAM81B, UBXN11, IMPDH1, CARD19, NECTIN2, STAU1, STAU2, PANK2, RAET1G, TTLL9, HOPX, VBP1, ALG1L2, VPS52, MICAL2, COLEC11, SRA1, JADE1, PDC, TECTB, CCDC166, LMO2, DRP2, AP1B1, PIM1, PSPC1, LRRTM4, AGRP, NEK2, PDE4B, SHTN1, CAMK2B, PYCARD, FAIM, BTF3, PTBP2, EXOC3L2, CLK1, P2RX7, AMPD2, DDX21, NUP107, PDE9A, SH2D3C, NR6A1, ANXA7, OLFM1, SGK1, CDC14B, TMEM201, B3GLCT, HNRNPA1, LMBRD2, LDB2, MDH1B, PCDHA8, FAM25C, SLC35F3, PHLDB1, BMERB1, NINJ2, ARMC10, HPR, ABHD12B, PCGF5, PIH1D1, LEPR, PRMT1, ADAM9, SIRT5, RASSF7, OPRM1, PDE1C, SMAD9, FBXO11, PCDHA2, LGALS9B, ZNF229, TLE3, KLC1, PCDHAC2, ANKRD2, TRIM9, USP2, OVCH2, THSD4, MINDY1, CD300LG, CROCC2, CLEC7A, HLA-F, TOGARAM2, PCDHGA11, PCDHGA4, SEPTIN8, TBX20, GPRC5D, KLK8, KCNMB3, PACSIN2, MRPL48, HTR4, HTR7, LIG1, HJV, TACR1, MED22, RS1, PELI3, FAM124A, KCNIP3, RUFY3, PABPC1L, RUNX1, DDX50, AKR1B15, DIABLO, CNGB3, LRRFIP1, KIF9, LIN9, HM13, KCNAB2, FBXW11, STK35, CDC14A, RORA, KCNC1, PHF1, CT55, MTHFD1L, CCL4L2, PGPEP1L, CSTPP1, PLP1, POSTN, SPINK2, YIF1B, PCDHGB3, PCDHA9, TMC5, SPAG4, EPB41L4B, MAPK8, NTRK2, HNRNPA2B1, VASH2, WDR88, WFDC3, GRAPL, BIN1, PDE4A, RRM2, L2HGDH, SYCE1, BICD1, SLC9A6, PPP4R3A, GAS7, PYY, TREML1, CMPK1, CDH7, PDLIM3, F2RL2, RUFY1, ZP1, PRDM14, C20orf96, ODF2, KLK4, MAPK9, OXNAD1, CCDC142, DNAJB5, PCDHGB7, ZNG1B, CCNA1, NNAT, C19orf12, DNAJC5B, SLC30A8, IL31RA, COQ2, TFR2, NSUN5, MRPL40, DTX2, TTLL2, DLG4, DENND1B, IFNAR2, YJEFN3, SELENON, PGAP2, CD96, FBXL7, RARB, RAPGEF5, UGT2A1, LILRB1, CDKL1, PLPPR2, SLC25A14, AGBL4, FXR1, FBXO3, FBH1, TMEM230, XNDC1N, FAM107B, RASSF1, TBL1X, CHAT, STEAP1B, AGBL2, SEZ6L2, UBE2U, TRIM67, AGBL5, PCDHGB5, KIFC3, ZC3HAV1L, GPM6B, MVB12B, CCDC78, NCAM1, CRMP1, SYT7, SMAD2, CSNK1G3, TBC1D14, PARP11, CEP63, FGF8, TMCO4, PDE8A, STRADA, CCDC150, DRD3, KLRG1, GCA, CASP10, TXNDC8, IDH3G, TSNARE1, TBC1D15, NMNAT3, KBTBD4, CBLC, KNG1, PPP2R5C, PBX3, VIPAS39, EPHA3, TTC14, TFAP2E, TRIM61, CD244, PCDHA12, KLHL14, WDR46, MT1G, FHL1, TSNAXIP1, SLC66A2, PARN, DLG2, PRC1, OSGIN2, LGALS9
Column: elife-82556-supp3.csv--gene
Caption: the annotated primary isoform. Data for these 940 alternate isoforms can be found in **Supplementary file 3**  Matched Annotation from NCBI and EMBL-EBI (MANE) comparison summary, filtered subset.A filtered set of Comprehensive Human Expressed SequenceS (CHESS) transcripts compared to MANE according to the criteria detailed in the ‘Filtering MANE comparisons’ section of the Materials and methods. Uses the same column names as Supplementary file 2

Paper: PMC9812405
